Paper: PMC6411690
Gene lists read by software from the paper's tables and supplementary files (Rummagene). Names were converted to human gene symbols, whatever the organism studied; row order is not kept.

Column: Table_1.XLSX-273_and_VN_txt-Gene
Caption: the size of the respective TAD but it can be many hundred kb (see **Supplementary Table S1**)  Click here for additional data file
Genes (186): ABCB4 ABCD2 ACSL1 ACVR1B ACVRL1 ADAM28 ADAMTS10 AIG1 APCDD1 ARHGEF16 ARHGEF2 ARL5C ASAP2 B3GNT8 BCL6 BTNL9 CAMP CCR1 CCRL2 CD14 CD1D CD274 CD300LF CD93 CDON CENPV CFLAR CHST3 CLMN CRISPLD2 CRYZL1 CTSZ CXCL10 CYP19A1 CYP26B1 CYTH4 DENND6B DNAH10 DNASE2 DPF3 DUSP10 ELAPOR1 ELL2 ENTPD7 FAM43A FANCE FBP1 FBXO41 FGD3 FOXF1 FRAT1 FUCA1 FXYD6 G0S2 GABRG2 GADD45B GJD3 GLIPR1 GM2A GMPR GPT2 GRK5 HBEGF HTT ICAM1 IGFBP7 IL7R INSR IRF5 IRS1 ITGAM ITGB5 ITSN1 JAG1 KCNF1 KCTD12 LAMB3 LCP2 LFNG LGALS9 LILRB4 LRG1 LRP12 LRRC25 LRRC3B LRRC8A LTB4R LTC4S MAPK13 MARCKS MS4A7 NCF1 NCF4 NCOA4 NFE2 NFKBIA NINJ1 NMNAT2 NMUR1 NOD2 NPTX1 NR1I2 NRCAM NRIP1 NT5DC3 OCEL1 ORM1 OTOF PDCD1LG2 PDE4DIP PDGFA PDGFRL PDLIM4 PDZD7 PEX5L PFKFB4 PKD2 PKP2 PLEKHO1 PNOC PPARGC1B PPP1R27 PRICKLE1 PRKCH PTAFR RAB11FIP1 RAB20 RAB37 RAB3D RASSF2 RHOBTB3 RHOH ROBO4 RPRD2 SCARB1 SDS SEL1L3 SEMA4D SEMA6B SERINC2 SFXN3 SHE SLC35A4 SLC37A2 SLC7A2 SMIM3 SMPDL3A SP100 SPRY4 SRA1 SRRM3 SSH1 ST3GAL1 STEAP3 STS SYK SYT3 TBC1D2 TDRD10 TESPA1 TFE3 THBD THEMIS2 TMCO6 TMEM156 TMEM215 TMEM37 TMEM86A TRAF3IP3 TRAF5 TRAK1 TREM1 TRIM38 TSPAN18 TTC39A TUBB4A USP2 VAV1 VPS37B WDR55 WLS XKR8 ZDHHC18 ZFP36 ZNF44 ZNF589

Column: fphys-10-00194.nxml--Gene
Caption: of 1,25(OH)2D3 on enhancer/TSS regions and/or mRNA expression of in total 107 different genes (**Table 1**)  Vitamin D target genesCAMPCYP24A1CYP27B1CD14ITGAMALOX5FANCEHBEGFNFKBIAPDCD1LG2TMEM37BHLHE40CD93DUSP10THBDIL1BASAP2YWHAQSEPT3SFT2D1SP100ZFP36TNFDENND6BNINJ1PTGER3TBPTRAK1TLR10CD97LRRC8ANRIP1SLC37A2TREM1BCL6ELF4FUCA1LPGAT1LPPLRRC25NFE2POU4F2RTP4SHESLC45A3TMEM243CD274CYP26B1EPB41L1PLGRKTSIRT4APBB3CCL2FCER2PFDN1SLC35A4SRA1WDR55ELLFBP1G0S2HTTMPC1MYCNOD2PPARGC1BCYTH4ELFN2AKIRIN1BDH1CD226CD36DRAM1FHL1MYO7BPCTPRTCBSPI1AGPAT1CLMNCOQ3DND1NDUFA2PSMB1SLC25A15SLC52A2TMCO6ZNF44ACSL1CDAGLIPR1INSRITSN1KLHDC8BPNPLA1SERINC2SOAT1SSH1
Genes (97): ACSL1 AGPAT1 AKIRIN1 ALOX5 APBB3 ASAP2 BCL6 BDH1 BHLHE40 CAMP CCL2 CD14 CD226 CD274 CD36 CD93 CDA CLMN COQ3 CYP24A1 CYP26B1 CYP27B1 CYTH4 DENND6B DND1 DRAM1 DUSP10 ELF4 ELFN2 ELL EPB41L1 FANCE FBP1 FCER2 FHL1 FUCA1 G0S2 GLIPR1 HBEGF HTT IL1B INSR ITGAM ITSN1 KLHDC8B LPGAT1 LPP LRRC25 LRRC8A MPC1 MYC MYO7B NDUFA2 NFE2 NFKBIA NINJ1 NOD2 NRIP1 PCTP PDCD1LG2 PFDN1 PLGRKT PNPLA1 POU4F2 PPARGC1B PSMB1 PTGER3 RTCB RTP4 SEPTIN3 SERINC2 SFT2D1 SHE SIRT4 SLC25A15 SLC35A4 SLC37A2 SLC45A3 SLC52A2 SOAT1 SP100 SPI1 SRA1 SSH1 TBP THBD TLR10 TMCO6 TMEM243 TMEM37 TNF TRAK1 TREM1 WDR55 YWHAQ ZFP36 ZNF44
